Paper: PMC11046067
Source: Rummagene, which extracts columns of genes from supplementary tables. Genes are given as human symbols even where the study used another organism, and not in the table's order.

Column: main.nxml-Table_3-Feature
Genes (5): ATP5PF F2 F3 F5 F7

Column: main.nxml-Table_3-Feature_1
Genes (5): F10 F11 F12 F8 F9
